Source: Rummagene, which extracts columns of genes from supplementary tables. Genes are given as human symbols even where the study used another organism, and not in the table's order.

Genes (10): TWIST1, HAVCR2, MMP1, IL6, CCND1, STAT3, VEGFA, GAPDH, VEGFD, TJP1
Column: cjcr-32-5-564.nxml--Gene
Caption: **Table 1**  Primer sequencesCCND1C-MycE-cadherinGAPDHIL-6MMP1NF-κBOccludinSTAT3Tim-3TWISTVEGFAVEGFDZO-1ZO-2β-catenin

Paper: PMC7666787
